Paper: PMC12004749
Source: Rummagene, which extracts columns of genes from supplementary tables. Genes are given as human symbols even where the study used another organism, and not in the table's order.

Column: 13046_2025_3382_MOESM2_ESM.xlsx-Blad1-Supplemental_Table_2_Genes_deregulated_upon_DNMT3B_knockdown
Genes (351): GPD1, ATAD2, CLIC3, PITPNM1, KIFC1, ESPL1, CEP55, ABAT, IL6R, FBXO5, TSPO, ZNF367, TMC6, CSF2RB, TRAPPC6A, GRIN3A, ANKRD42, LILRB4, ZNF85, KDM5B, FAM111A, LRRC73, DLGAP5, SMC2, POLQ, SLC9A2, NUDT14, ZGRF1, CCDC150, PRR36, TTYH3, CNTRL, OPLAH, ORC1, PHF19, AK9, FBXL2, TMEM150A, IFNG, LDHD, SMARCD3, FANCD2, MARK4, IRF2, MAGEB16, LOC122539214, EIF3C, SKA1, DENND6B, WDR76, CES4A, NCAPH, APOM, YWHAQ, CFAP251, ACTN3, C18orf63, PTGER1, PRTFDC1, FAM234A, LTF, SPEF1, SERINC2, RGMB, APOBEC3A, ANKRD24, CNTD1, C2CD2, ABHD1, FANCI, HASPIN, FAM111B, CADPS2, NCAPG2, NPDC1, KCTD21, ANKRD37, UBTD1, NUSAP1, TCEAL4, RCAN3, RTL8C, OCSTAMP, GAS2L3, CLSTN3, FERMT3, ZNF596, DOCK6, GBP4, SNX33, AUNIP, ZDHHC1, KNL1, ZNF724, PLXNA3, BDKRB1, LEAP2, APOL1, RHEBL1, ATP13A2, SCRN2, PLK4, MTSS1, MAPT, TBC1D2, FGGY, MCM10, ZNF396, NECAB3, REEP6, PIERCE1, COPZ2, TNFSF13, CCDC136, PIM1, SYCE1L, SLC5A12, SPAG5, SLC27A1, CCDC13, ARMCX2, CPPED1, SPINT1, GAL, CD276, PROCR, ADSS1, MXD4, ZNF730, TBKBP1, MT2A, RUMY4, ATAD5, INSIG1, ASIC1, PAPPA2, CCDC92, RGS6, GAS1, CRYBG1, SAXO2, OAZ3, TMEM132A, DNA2, SMIM1, RFC3, DLEC1, GBP2, GBP1, MT1E, IER3, BLM, PPIL6, P2RX2, LCA5L, DNAAF8, BRICD5, EME1, DYRK1B, OXTR, LMF1, EPHA10, PRR11, ABTB1, SELENOM, RIBC2, CALHM1, CFAP263, CHMP4C, AMH, ASPM, RUMY2, KNTC1, CRYL1, ZBP1, CFAP99, NEMP1, HDX, RHOXF2, TCOF1, MGLL, RND2, CENPK, MCM8, CORO1B, ADM5, SMKR1, FBXO2, ARVCF, CLSPN, NCAPG, MAMDC4, LRIG3, CCNA2, ADM, KIF18B, NR1I2, CDA, TCEAL1, RABGEF1, LAT2, ACYP2, DNMT3B, CEP152, NUGGC, CCNE2, TMPO, ECT2, SELENOW, EMX1, KIF15, CHST2, GINS1, FCRLB, KIF20A, EFCC1, CFAP53, ZNF257, TTLL1, PLEKHB1, WNT9A, CDCA5, BRCA1, CIT, HMMR, SLC67A1, SPC24, ENDOV, PIMREG, OGDHL, TROAP, NAP1L2, ANKRD30BL, RSAD2, MKI67, RSPH1, AURKA, SAMD9L, LILRB1, APOBEC3D, LHX2, EIF3CL, APOBEC3B, HDAC11, DIAPH3, CEBPD, LMNTD2, TMEM278, BBS12, SLC33A2, NMRK1, FBXO43, CKS1B, RHOXF2B, ZCCHC24, SCAMP5, PLK1, XRCC2, TXNRD3, SPATA20, ASAP3, MELK, SLFN13, SLC23A1, LGSN, E2F8, CAV2, GSN, TP53TG3D, TMEM198, COL9A2, GARIN5A, APOBEC3F, ACSF2, ALDH2, TCF19, TM7SF2, NUF2, SAMD11, NPAS1, EVI5L, CENPE, PIERCE2, NCAPD3, ESAM, CHAF1A, CIP2A, IGFBP6, SPATA17, PODNL1, PRPH, NEK11, SFXN3, RUMY1, SDSL, AFF2, RAB4B, TMOD1, IQCK, RNF215, E2F7, MCM4, ADAM10, CDH15, ATP8B2, SMIM14, ZFHX2, CASP1, RHCE, LOC400499, PEX11G, AGRN, CALHM3, SARDH, BRCA2, CNGB3, FHIT, KIF14, ASPHD1, GUCY1B1, DGCR6, C21orf58, MAPRE3, ERCC6L, CENPI, POLD3, TCEAL9, CENPF, MEGF8, CLBA1, MSRB2, FEZ1, WDR62, MYL5, HID1, CHST13, AMDHD1, GPR63, RGS3, DORIP1, TRNP1, FANCB, KIF11, UTS2R, CKAP2L, TNK2, HSD17B14, KIF20B, TICRR, CYSLTR1, BUB1B

Column: 13046_2025_3382_MOESM2_ESM.xlsx-Blad1-Unnamed_1
Genes (348): IRF2, OXTR, RUMY1, BLM, LHX2, CCNE2, TP53TG3D, ZNF730, BDKRB1, AFF2, ZNF596, CLBA1, FANCD2, SMKR1, XRCC2, ATP13A2, OAZ3, HDAC11, ADM5, DNAAF8, GSN, GRIN3A, CLIC3, NUSAP1, NR1I2, MCM8, MT2A, FCRLB, PRR11, CDH15, ASIC1, LGSN, CEBPD, PLXNA3, TSPO, DNMT3B, TMEM132A, CNTD1, SCAMP5, ZFHX2, AUNIP, TMEM198, ARHGAP11B, MCM10, GARIN5A, RGMB, CFAP263, SPATA20, ANKRD42, C2CD2, CEP55, GBP2, BBS12, RFC3, MEGF8, WNT9A, SAMD9L, EME1, ARMCX2, MAMDC4, FERMT3, CIT, CLSTN3, ESAM, CHAF1A, NCAPH, PTGER1, FBXL2, COL9A2, IL6R, ASPM, CCDC13, APOBEC3B, LMNTD2, LMF1, CEP152, MT1E, BUB1B, GBP4, NMRK1, CIP2A, DNA2, BRCA1, FAM111A, RHEBL1, SKA1, RSPH1, GPD1, AK9, RIBC2, NPAS1, LILRB1, LTF, ASAP3, CNGB3, GAS1, KNL1, CKAP2L, MGLL, CENPI, DOCK6, KNTC1, PIERCE1, GAS2L3, C21orf58, SLC23A1, TCOF1, WDR62, ACYP2, PRTFDC1, TCEAL9, KIF14, RTL8C, NUDT14, ABHD1, EVI5L, NUGGC, OCSTAMP, KIFC1, NEK11, MKI67, ATAD2, SELENOW, NEMP1, MXD4, ANKRD37, SPC24, DORIP1, ANKRD24, TMPO, AGRN, LAT2, ZGRF1, DLGAP5, SLC33A2, DYRK1B, IFNG, RNF215, CCDC136, REEP6, CDCA5, GUCY1B1, IQCK, TXNRD3, RHCE, ANKRD30BL, LRRC73, HDX, SLC5A12, TM7SF2, FAM111B, CALHM1, CENPE, PIMREG, IGFBP6, RGS6, POLD3, CYSLTR1, MAPT, EFCC1, TCEAL1, FANCB, RGS3, MYL5, TNK2, EPHA10, GINS1, INSIG1, ADM, NCAPD3, ACSF2, SMIM1, PODNL1, ALDH2, HSD17B14, CSF2RB, LEAP2, ASPHD1, KDM5B, ZNF396, ZCCHC24, CAV2, KIF18B, LCA5L, TBKBP1, PLK4, ARVCF, CCDC92, ZNF724, KIF11, SCRN2, PRR36, WDR76, ZBP1, UTS2R, APOBEC3F, TICRR, NCAPG2, SLC27A1, LDHD, E2F8, SPEF1, OGDHL, PLK1, TCEAL4, TMEM150A, CASP1, NPDC1, PLEKHB1, RAB4B, CADPS2, CENPF, APOBEC3D, TTLL1, CNTRL, PAPPA2, TROAP, MELK, PEX11G, SYCE1L, CFAP251, TBC1D2, CFAP53, TMC6, CHST13, DENND6B, KCTD21, FBXO43, CCDC150, EIF3C, NUF2, OPLAH, GBP1, PIERCE2, KIF15, RND2, CORO1B, AMH, KIF20B, PRPH, HASPIN, APOBEC3A, CCNA2, GPR63, APOL1, MCM4, SFXN3, DIAPH3, SLC9A2, TCF19, RCAN3, RHOXF2B, SMARCD3, CD276, ESPL1, MAGEB16, EIF3CL, APOM, RABGEF1, FANCI, FAM234A, POLQ, RHOXF2, TTYH3, FEZ1, SDSL, RSAD2, CHMP4C, NECAB3, UBTD1, ECT2, TMOD1, CHST2, DGCR6, EMX1, P2RX2, SERINC2, RUMY4, ORC1, ZDHHC1, HID1, LILRB4, SPAG5, CLSPN, FBXO5, MTSS1, ACTN3, LRIG3, NCAPG, SPATA17, CPPED1, NAP1L2, MARK4, ADAM10, FGGY, SAMD11, CRYL1, ABTB1, CES4A, YWHAQ, RUMY2, HMMR, BRICD5, KIF20A, ADSS1, SLC67A1, SARDH, TRNP1, ZNF85, C18orf63, BRCA2, FHIT, PITPNM1, PIM1, MSRB2, SMC2, COPZ2, MAPRE3, PHF19, ZNF367, PROCR, SMIM14, CENPK, FBXO2, ATP8B2, AURKA, TRAPPC6A, RRM2, PPIL6, DLEC1, SNX33, GAL, IER3, ERCC6L, TNFSF13, SPINT1, ENDOV, AMDHD1, CALHM3, SLFN13, ZNF257, ATAD5, CKS1B, E2F7, SAXO2, CDA, TMEM278, ABAT
